Paper: PMC12183079
Source: Rummagene, which extracts columns of genes from supplementary tables. Genes are given as human symbols even where the study used another organism, and not in the table's order.

Column: 41417_2025_901_MOESM10_ESM.xlsx-Responders_vs_Non-responders_BL-gene
Genes (169): ADA ADGRE1 AIM2 APOBEC3G AQP9 B3GAT1 BAX BCL2 BIN2 BPI C1QB CCL2 CCL20 CCL4 CCL5 CCR1 CCR2 CD14 CD160 CD1C CD2 CD200 CD22 CD24 CD244 CD247 CD27 CD274 CD28 CD300A CD3E CD4 CD44 CD5 CD52 CD63 CD69 CD7 CD79A CD79B CD8A CD9 CHI3L2 CLEC10A CLEC4E CMKLR1 CST7 CTLA4 CTSD CTSG CTSW CX3CR1 CXCL1 CXCL10 CXCL16 CXCL2 CXCL5 CXCL8 CXCR1 CXCR2 CXCR3 DOCK8 DUSP2 DUSP4 EGR1 EOMES F13A1 FCER1A FCER1G FCGR3A FCN1 FOSB FOSL1 FOXP1 FOXP3 FYB1 GIMAP2 GNLY GZMA GZMB GZMH HAVCR2 HLA-DMA HLA-DPA1 HLA-DQB1 HLA-DRA ICOS IER3 IFITM2 IFNG IFNGR1 IKZF2 IL18RAP IL1B IL1RN IL23R IL2RA IL2RB IL32 IL3RA ITGA4 ITGAE ITGAM ITGAX JCHAIN JUN KCNE3 KIR2DL1 KLRB1 KLRC1 KLRC3 KLRC4 KLRF1 KLRK1 LAIR2 LAMP1 LAMP3 LAT LEF1 LGALS1 LGALS3 LIPA LTB LY86 LYN MS4A1 NAMPT NCR3 NINJ2 NKG7 NRP1 PAX5 PDIA6 PIK3AP1 POU2AF1 PRF1 PTGDR2 RGS1 RNASE2 RNASE6 RORA RORC S100A9 SELL SELPLG SLC7A7 STAT1 STAT4 STAT6 TBX21 TCF7 TGFBI THBS1 TIGIT TNFRSF25 TNFRSF8 TNFSF13B TRAT1 TREM1 TRIB2 TSPAN32 VMO1 VNN2 VPREB3 VPS28 YBX3 ZAP70 ZBTB16 ZNF683

Column: 41417_2025_901_MOESM10_ESM.xlsx-Responders_vs_Non-RespondersD64-gene
Genes (189): ADA ANXA5 APOBEC3G AQP9 ATF6B B3GAT1 BACH2 BAX BCL11B BCL2 BIN2 BPI CASP5 CCL20 CCL4 CCL5 CCND2 CCR1 CCR2 CCR5 CCR7 CD14 CD160 CD163 CD1A CD2 CD22 CD24 CD244 CD27 CD300A CD33 CD36 CD38 CD3D CD3E CD40 CD44 CD52 CD63 CD69 CD7 CD79A CD79B CD8A CD8B CD9 CHI3L2 CLEC10A CLEC4E CMKLR1 CST7 CTSD CTSW CX3CR1 CXCL1 CXCL16 CXCL2 CXCL3 CXCL5 CXCL8 CXCR2 CXCR3 DPP4 DUSP4 EOMES F13A1 F5 FAS FCER1G FCGR3A FCN1 FLT3 FOSB FOSL1 FOXO1 FOXP1 FYB1 FYN GIMAP2 GIMAP5 GNLY GZMA GZMB GZMH GZMK HAVCR2 HLA-DPA1 HLA-DQB1 HLA-DRA ICOS IER3 IFITM2 IFITM3 IFNG IFNGR1 IGBP1 IKZF2 IL12RB1 IL12RB2 IL15RA IL18 IL18RAP IL1B IL1R2 IL1RN IL23R IL2RB IL32 IL7R ITGAE ITGAM ITGAX JUNB KDELR1 KIR2DL1 KLRB1 KLRC1 KLRC3 KLRC4 KLRF1 KLRG1 KLRK1 LAG3 LAIR2 LAP3 LAT LAT2 LCK LEF1 LGALS1 LIPA LTA LTB LY86 LYN MGST1 MYC MYO18A NAMPT NCR3 NINJ2 NKG7 PASK PDCD1 PDIA4 PIK3AP1 POU2AF1 PRDM1 PRF1 PTGDR2 RNASE2 RORC RUNX3 S100A10 S100A9 SELL SLC25A37 SLC7A7 STAT3 STAT5A STAT6 TBX21 TCF7 TCL1A TGFBI THBS1 TIGIT TLR2 TNF TNFRSF25 TNFRSF8 TNFSF13 TNFSF13B TNFSF8 TRAT1 TREM1 TSPAN32 TXK VEGFA VMO1 VNN2 VPREB3 VPS28 VSIR XBP1 ZAP70 ZBTB16 ZNF683

Column: 41417_2025_901_MOESM10_ESM.xlsx-Responders__D64_vs_BL-gene
Genes (105): ADGRE1 AQP9 ATF6B B3GAT1 BACH2 BCL2 BCL2A1 BIRC3 CCL4 CCR1 CCR2 CCR5 CCR7 CD22 CD24 CD27 CD33 CD36 CD4 CD40 CD5 CD72 CD79A CD86 CHI3L2 CLEC10A CXCL1 CXCL16 CXCL2 CXCL5 DOCK8 DPP4 EBF1 EGR3 ENTPD1 F13A1 F5 FLT3 GAB2 GIMAP2 GIMAP5 GZMA GZMH IER3 IFNG IFNGR1 IGBP1 IL15RA IL1R2 IL1RN IL4R IL7R KCNE3 KDELR1 KLRC1 KLRC3 LAG3 LAIR2 LEF1 LILRB4 LTA LTB LY86 MGST1 MITF MME MS4A1 MYC NIBAN3 NRP1 NT5E PASK PAX5 PCNA PIK3IP1 POU2AF1 PSEN1 PTGDR2 QPCT RGS1 SLC7A7 STAT1 STAT3 STAT5A STAT6 TBX21 TCF7 TLR2 TLR7 TLR8 TNF TNFRSF25 TNFRSF4 TNFRSF8 TNFSF10 TNFSF13 TNFSF13B TNFSF8 TRAT1 TREM1 VEGFA VNN2 ZAP70 ZBTB16 ZNF683

Column: 41417_2025_901_MOESM10_ESM.xlsx-Non-Responders_D64_vs_BL-gene
Genes (80): AIM2 BLNK CASP5 CCL2 CCL4 CCL5 CCR2 CCR5 CCR7 CD163 CD1C CD200 CD22 CD24 CD27 CD274 CD40 CD72 CD79A CD79B CD8A CLEC4E CX3CR1 CXCL10 CXCR2 CXCR5 DUSP2 EGR1 EGR3 F13A1 FAS FCER2 FLT3 FOSL1 GZMK IFITM3 IFNG IKZF2 IL12RB1 IL15 IL15RA IL1RN IL2RB IL3RA JCHAIN KLRC3 KLRG1 LAMP3 LAP3 LIPA MS4A1 MZB1 NCR3 NIBAN3 PAX5 PDIA4 POU2AF1 RORA RORC RUNX3 SNCA STAT1 STAT4 STAT5A TCF4 TCL1A THBS1 TLR7 TLR8 TLR9 TNF TNFRSF13C TNFSF10 TNFSF13B TNFSF8 TREM1 TXK VPREB3 ZBTB16 ZNF683
